Paper: PMC11031379
Source: Rummagene, which extracts columns of genes from supplementary tables. Genes are given as human symbols even where the study used another organism, and not in the table's order.

Column: mmc3.xlsx-S8-Supplementary_Table_8_Genes_significantly_upregulated_by_butyrate_1mM_in_A549_cell_lines_count_100_related_to_Fig_5
Genes (426): KIAA0513 ST6GALNAC4 ZBTB42 HSPA2 ASAP3 ZMYND8 EEIG1 BLVRB PLD1 DKK3 GLIPR2 PODXL2 ANKRD9 NXN RHOB HK1 CTSH ITGB4 CITED2 DHCR24 ASMTL PDLIM1 TBC1D2 SLC27A1 SSBP4 CD59 RAB31 PRAG1 HCN2 PGPEP1 ACTMAP PPFIA3 KRT18 S1PR5 BAIAP2 ASIC1 SLC33A2 TCIM ATP8B3 UBE2L6 EDN2 SERINC5 SLC46A3 DLC1 MUC13 PPARA SCD5 ADAM10 H1-2 MEIS3 PHACTR2 TRIB1 SLFN5 CDCP1 AK7 ARL4D ITM2C STX3 SCARB1 SREBF1 BMP4 LZTS3 CPM SLC29A4 TCEA2 SLC2A3 LMTK3 GAMT PTPRU MYO1D C14orf132 SLC25A29 SCNN1A OLFML2A CACNG7 PDGFB SOAT1 SLC16A3 LHPP ABCA1 CAPN5 SYNGR3 OCLN PIEZO2 LPCAT3 KCNK6 ARSA PRKCZ CITED4 TGM2 CORO6 HLA-A CDIP1 KREMEN1 HID1 TIMP2 SLC8B1 SYNGAP1 TIMP4 ACAP3 DAG1 AGFG2 FLRT3 PNPLA2 PPL PIK3C2B CLU EML2 MXRA7 ADGRA2 SRCIN1 GPRC5A HMGCL CACFD1 LFNG MSX2 ADAM11 ASS1 PNPLA4 ADARB1 SPTB PLXNA3 L1CAM PDGFRL IGFBP2 BABAM2 DAGLB BBLN SLC17A5 GREB1L ALS2CL SEMA3B TPPP NEBL ZFYVE28 ABCB9 PDE4A LIMA1 SRRM3 SCARA5 NR6A1 SPATA2L BCAS1 PLD3 CACNA1H CGN C3 SAT1 SLC19A3 ZP3 MCAM APLP1 BSG TMEM178B F11R VAT1 LGALS3BP ERBB3 CDC42BPG CCN5 TGFBR2 VASN GPX4 UCP2 SH2D5 BDKRB2 HR MARCHF2 TP53INP2 KCNH3 SEZ6L2 NDRG4 UPK3B HELZ2 ANKRD2 RHPN1 CERCAM ARRB1 CALCOCO1 CRIP2 KRT19 MKNK2 SLC7A2 IMPA2 STMN3 FAM234A LPCAT2 ZNF217 PTK7 SH3PXD2A PLA2G15 PLSCR4 ATP6V0A1 CAMK1D SLC35D4 RHBDF2 SMARCD3 RIMS4 CDA NECTIN2 GSTM3 HIBADH PDK4 USP49 PLCD3 URB1 HLF PLEKHH2 JUP LRP1 ANGPTL4 SLC43A2 COL1A1 MMD CORO2A SEMA3F NKD2 SUSD2 MARCHF9 CHPF UBE2H GAA MAPK11 MAN2B1 SH3BP4 TMOD2 VWA1 GLB1L GALNT6 MFGE8 MMP24OS HEG1 BORCS5 PDZD4 COL12A1 QPCTL STARD10 MMP15 AQP3 CTSD RAB11FIP1 MAPK8IP1 CABLES1 TNFSF9 ZNF385A PAQR6 ADSS1 GSTM4 ISYNA1 TLCD2 HIP1R NTS SEPTIN6 PLCG2 B3GNT3 LIPA NID1 CHST7 ARHGAP18 GPX3 PELI3 SH2B3 NFE2L3 TMC6 TUBB4A TM7SF2 RIMS3 KYAT1 DPYSL5 GDPD5 TMEM120A SERINC2 SLC44A2 C1orf116 FHL1 CADM4 ADGRG1 TSPAN13 HAPLN3 LAMA3 LSR FGFR3 TCTA MYORG SH3BGRL3 OCEL1 CARHSP1 SPEG ST3GAL1 FNDC10 IDH2 FLYWCH2 EMP1 ANKRD1 MXI1 ITGA5 ATG2A RAB11FIP4 IGF2BP2 GRIN2D NEU1 SIPA1 SLC27A2 LTBP4 SH3TC1 LIPH COL6A2 COL5A1 MMP17 PALM HDAC5 UAP1L1 SLC4A8 UGCG FADS3 HOXB13 HSPB8 BMP8B NHERF1 CEMIP2 LAMC3 CPA4 MAPT ARHGAP45 CCNYL1 SYNGR1 MAP4K2 SLC45A1 CDH1 FUCA1 LMF1 HOOK2 NEFL PAPLN CLIP2 CFD C1QL1 TOX2 SORL1 VSIR CTSB FLT4 DAPK1 SEMA6B IGSF8 SDK2 GPR108 INA SFMBT2 SLC4A11 CDH24 A4GALT CAPG AGPAT2 FSCN1 PCYOX1L DTX4 EGFL7 EID3 MLF1 PTGES SH3BP2 KRT8 POR GPCPD1 MAPRE3 ADGRL1 CCDC57 SNN SELENBP1 BCAM PRMT2IP ANKRD29 MEIS2 DHRS2 MAPK8IP3 LLGL2 RABL2A KIF21B CYB5D2 GYS1 ADCY9 PIK3CD ANXA6 ADAMTS7 CLCN4 NPTXR TGFBR3 SSBP3 NUDT18 NTN4 PINK1 NABP1 PLEKHG4 FZD5 SNTA1 PKD1L2 FDX1 CKB GDF15 PSAP GSN COL6A1 FAM131C ADGRB2 TFPI2 CACNA1G SLC6A8 FSD1 KLHL29 PROSER2 RBM20 AKAP12 MIB2 FBLN1 SLC22A17 VTN ABCD1 ATP2A3 PLXND1 LAMB3 ACBD4 PAPSS2 PCSK1N ABCA7 GABARAPL1

Column: mmc3.xlsx-S8-Unnamed_1
Genes (424): SLC27A2 GLIPR2 GLB1L MAPRE3 ACAP3 KCNK6 CADM4 NEBL MMP17 CTSH SLC17A5 KYAT1 CDA PLEKHG4 CLCN4 UPK3B PNPLA4 OCEL1 FAM234A PAQR6 CHPF LAMA3 OCLN SLC22A17 JUP AGFG2 OLFML2A CACNA1H HOXB13 SFMBT2 KIAA0513 NECTIN2 CKB SLFN5 B3GNT3 HEG1 PLSCR4 CDCP1 PRKCZ BSG CDH1 CACNG7 MAPK8IP1 SLC45A1 ACBD4 SCNN1A SH3BP4 DAPK1 PKD1L2 ADGRL1 NFE2L3 ADGRA2 RAB31 DLC1 GPCPD1 UBE2L6 PLCD3 APLP1 GSTM4 CACNA1G HIP1R TMEM178B PRAG1 CORO2A H1-2 PPARA VAT1 LZTS3 GYS1 SLC43A2 GAA CGN TMC6 SERINC5 ARHGAP18 EID3 DPYSL5 MEIS3 HAPLN3 CHST7 CAPG PIK3CD ZNF217 HID1 SELENBP1 SLC44A2 GPR108 CAPN5 ADARB1 ZNF385A SNN HLF LSR SNTA1 CDH24 PSAP PNPLA2 HLA-A PTK7 SLC7A2 GSTM3 IGF2BP2 SLC33A2 SEZ6L2 SLC27A1 PIEZO2 SMARCD3 SLC4A11 GDPD5 TIMP2 VSIR PLD3 NUDT18 SH3TC1 SEMA3B BMP4 PTGES ABCD1 AKAP12 A4GALT EGFL7 EML2 DAG1 HR PDE4A CLU C3 MIB2 UAP1L1 S1PR5 HOOK2 ABCB9 TUBB4A PHACTR2 CAMK1D MXI1 TCEA2 SH2B3 UBE2H FGFR3 MXRA7 TBC1D2 IDH2 PLD1 CABLES1 PAPLN F11R TGFBR2 BLVRB NEFL ASAP3 HMGCL FLRT3 LPCAT2 MAPK8IP3 TOX2 BAIAP2 CARHSP1 CRIP2 SH3PXD2A TPPP RABL2A CPM COL6A2 SOAT1 SLC46A3 NPTXR SIPA1 PGPEP1 SAT1 SREBF1 MAP4K2 KCNH3 AGPAT2 ADCY9 CFD TFPI2 NTS GPX3 MAN2B1 C1orf116 PCSK1N SPEG BMP8B RAB11FIP4 MEIS2 COL12A1 CCN5 SERINC2 C1QL1 NID1 NR6A1 TRIB1 SH3BP2 MYO1D PLXNA3 MUC13 BCAS1 LIMA1 CACFD1 VASN COL5A1 COL6A1 DHRS2 FSD1 TNFSF9 ADAMTS7 PODXL2 FNDC10 ADAM11 ALS2CL INA TMEM120A SLC25A29 MLF1 ERBB3 GABARAPL1 RBM20 SH3BGRL3 SCD5 LLGL2 MMP24OS SDK2 PCYOX1L LMF1 ARL4D LMTK3 LIPA KREMEN1 ST3GAL1 MAPT ANKRD1 SLC19A3 CD59 HSPA2 SYNGR1 CPA4 BDKRB2 IGFBP2 USP49 KRT18 RIMS4 FBLN1 STARD10 RHBDF2 MAPK11 ADGRB2 HCN2 BCAM ZP3 PDZD4 ACTMAP LHPP DKK3 PLCG2 VTN NDRG4 CORO6 TCTA SLC16A3 NXN COL1A1 KIF21B ZBTB42 MMP15 CALCOCO1 HIBADH POR STMN3 BBLN PLA2G15 LTBP4 SCARA5 ATP6V0A1 FDX1 GALNT6 RHOB SYNGAP1 FZD5 TCIM MMD CCDC57 LPCAT3 LFNG PDGFRL ATP8B3 LAMB3 FSCN1 ASMTL SEMA6B ARHGAP45 STX3 EEIG1 ABCA1 ARSA PPFIA3 TSPAN13 SRCIN1 CTSD PDLIM1 PRMT2IP CYB5D2 CERCAM QPCTL PAPSS2 MYORG CLIP2 FUCA1 ITGA5 ATG2A ST6GALNAC4 KLHL29 CTSB RHPN1 ITM2C FHL1 SLC4A8 MSX2 LRP1 ANKRD2 SH2D5 ZMYND8 SRRM3 SYNGR3 DAGLB ISYNA1 NBL1 LAMC3 AQP3 ANXA6 KRT19 RAB11FIP1 SUSD2 PLXND1 GDF15 CDC42BPG HELZ2 TGM2 CITED2 SLC2A3 PINK1 SCARB1 SLC35D4 NEU1 CITED4 PLEKHH2 MCAM C14orf132 HK1 HDAC5 PIK3C2B L1CAM MFGE8 TIMP4 DHCR24 HSPB8 ABCA7 ADGRG1 ADSS1 GPRC5A KRT8 NKD2 RIMS3 FAM131C ANKRD9 SLC29A4 LIPH SLC6A8 TGFBR3 MKNK2 CDIP1 GAMT URB1 EDN2 SSBP4 FADS3 SPTB ZFYVE28 GREB1L PELI3 TM7SF2 NABP1 ASS1 CEMIP2 ANGPTL4 SEMA3F UCP2 GPX4 ASIC1 PDGFB NHERF1 ATP2A3 PDK4 GSN CCNYL1 DTX4 FLYWCH2 UGCG LGALS3BP BABAM2 GRIN2D ANKRD29 NTN4 FLT4 TP53INP2 VWA1 TLCD2 SSBP3 ARRB1 IMPA2 AK7 TMOD2 ITGB4 EMP1 SORL1 PROSER2 IGSF8 PTPRU PALM PPL SPATA2L ADAM10 BORCS5 SLC8B1
